Paper: PMC4249732
Gene lists read by software from the paper's tables and supplementary files (Rummagene). Names were converted to human gene symbols, whatever the organism studied; row order is not kept.

Column: 41586_2014_BFnature13679_MOESM54_ESM.xlsx-Sheet1-human_homolog
Caption: Supplementary DataThis file contains Supplementary Data 1. (XLSX 43 kb)
Genes (191): ADGRL2, ADGRL3, ADGRL4, AKAIN1, AKR1D1, AMN1, APOB, ARAP2, ATXN1, B3GAT1, BCAT1, BRD9, BRINP2, BTRC, BUD13, C1orf87, C1orf94, C8orf48, CALB2, CBLN4, CCDC85A, CDH11, CDH18, CDH7, CDIN1, CDKAL1, CENPC, CHCHD3, CHL1, CITED2, CMC1, CMPK2, CNTFR, CNTN4, CPQ, CPS1, CRADD, CRH, CSRNP3, CYP7B1, DAOA, DBX2, DENND5B, DLK1, DNM1L, DPH1, DPP10, DUS2, EBF1, EEF1A1, EIF3D, ELAC2, ENOX1, EPC1, EPHA7, EPHB1, ERC1, ETS1, EXT1, FANCL, FAT3, FHOD3, FOCAD, FREM3, GABRA1, GBF1, GLIS3, GLP1R, GOLIM4, GPAT3, GPATCH2L, GPC6, GPR158, GPR180, GRB14, GRHL3, GRIA1, GRIK3, HIF1AN, HPX, HS3ST5, ICOS, ID2, IGF1, INCA1, INHA, INVS, ITSN1, KCNAB1, KCNB2, KCNIP1, KLHL29, LMO4, LRFN5, LRP1, LRPPRC, LRRC7, LUZP1, MAGI1, MAP4, MAPK9, MAT2B, MEIS1, MEIS2, MITF, MMRN1, MNS1, MPDZ, MPPED2, MTX2, NEDD1, NEGR1, NFE2L3, NFIA, NOCT, NR2F2, NTRK3, NYAP2, OLIG3, PAPOLA, PARD3, PARD3B, PARP8, PCDH18, PCDH7, PHF3, PIK3C3, PKHD1, PKN2, PKNOX2, PLD1, POLR2B, PPFIA2, PPP2R3A, PROX1, PTBP2, PTPRD, PTPRG, PTPRJ, QKI, RAPGEF4, RBFOX1, RGS3, RIT2, RND3, RNF152, ROBO1, ROBO2, SAMSN1, SATB1, SATB2, SEL1L, SERPINB8, SGCD, SH3BGRL2, SIM1, SLC35B3, SLC7A11, SNX19, SOX6, SOX9, SPG11, SPOP, SRSF7, SS18, ST7, STIM2, TAFA1, TCF12, TCF4, TCF7L2, TECRL, TENM2, TENM3, TMA7, TMCO5A, TMEM114, TMEM64, TMX4, TNR, TOX, TRIM42, TRIQK, TSPAN5, UPP2, WDFY2, WWOX, XKR9, XXYLT1, ZIC3, ZNF521

Column: 41586_2014_BFnature13679_MOESM54_ESM.xlsx-Sheet1-hgnc_symbol
Caption: Supplementary DataThis file contains Supplementary Data 1. (XLSX 43 kb)
Genes (187): ADGRL2, ADGRL3, ADGRL4, AGBL1, AKAIN1, AKR1D1, AMN1, APOB, ARAP2, ATXN1, B3GAT1, BCAT1, BRINP2, BTRC, BUD13, C1orf87, C1orf94, C8orf48, CALB2, CBLN4, CCDC85A, CDH11, CDH18, CDH7, CDIN1, CDKAL1, CENPC, CHCHD3, CHL1, CITED2, CMC1, CMPK2, CNTFR, CNTN4, CPQ, CPS1, CRADD, CRH, CSRNP3, CYP7B1, DAOA, DBX2, DENND5B, DLK1, DNM1L, DPH1, DPP10, DUS2, EBF1, EIF3D, ELAC2, ENOX1, EPC1, EPHA7, EPHB1, ERC1, ETS1, EXT1, FANCL, FAT3, FHOD3, FREM3, GABRA1, GBF1, GLIS3, GLP1R, GOLIM4, GPATCH2L, GPC6, GPR158, GPR180, GRB14, GRHL3, GRIA1, GRIK3, HIF1AN, HPX, HS3ST5, ICOS, ID2, IGF1, INCA1, INHA, INVS, KCNAB1, KCNB2, KCNIP1, KLHL29, LMO4, LRFN5, LRP1, LRPPRC, LRRC7, LUZP1, MAGI1, MAP4, MAPK9, MAT2B, MEIS1, MEIS2, MITF, MMRN1, MNS1, MPDZ, MPPED2, MTX2, NEDD1, NEGR1, NFE2L3, NFIA, NOCT, NR2F2, NTRK3, NYAP2, OLIG3, PAPOLA, PARD3, PARD3B, PARP8, PCDH18, PCDH7, PIK3C3, PKHD1, PKN2, PKNOX2, PLD1, POLR2B, PPFIA2, PPP2R3A, PROX1, PTBP2, PTPRD, PTPRG, PTPRJ, QKI, RAPGEF4, RBFOX1, RGS3, RIT2, RND3, RNF152, ROBO1, ROBO2, SAMSN1, SATB1, SATB2, SEL1L, SERPINB8, SGCD, SH3BGRL2, SIM1, SLC35B3, SLC7A11, SNX19, SOX6, SOX9, SPATS1, SPG11, SPOP, SRSF7, SS18, STIM2, TAFA1, TCF12, TCF4, TCF7L2, TECRL, TENM2, TENM3, TEX13A, TMA7, TMCO5A, TMEM114, TMEM64, TMX4, TNR, TOX, TRIM42, TRIQK, TSPAN5, UPP2, WDFY2, WWOX, XKR9, XXYLT1, ZIC3, ZNF521

Column: 41586_2014_BFnature13679_MOESM58_ESM.xlsx-hg19_gibbon-specific_gene_dups-Gene; 41586_2014_BFnature13679_MOESM58_ESM.xlsx-FISH_genes_dups_Summary-Gibbon-specific_duplicated_gene_5th_slide
Caption: Supplementary DataThis file contains Supplementary Data 5. (XLSX 1604 kb)
Genes (58): ABCC1, ACSF2, AMIGO2, ANKRD30A, ATP13A4, BRMS1L, CABYR, CAMSAP1, CEP112, CHAD, COL22A1, DLG1, DUSP11, EFHC2, FAM47A, FGF14, GAB4, HEATR5B, HELZ, HNRNPA1L2, IFT74, JADE3, LRRC19, MAGEB6, MCHR2, MTHFD1L, NAALAD2, NPAS3, NPEPPS, OPA1, OR4F15, OR4F6, OR4K1, OR4K13, OR4K14, OR4L1, OR4N5, OSBPL1A, PEX14, PROS1, PTPRD, RALGAPA1, RBM11, RP2, RSAD1, SLC6A14, SNX18, SPECC1, STAMBP, STRN, TFRC, TPP2, TSPOAP1, UGGT2, ZNF257, ZNF267, ZNF407, ZNF74

Column: 41586_2014_BFnature13679_MOESM58_ESM.xlsx-FISH_shared_dups_hg19-Unnamed_7
Caption: Supplementary DataThis file contains Supplementary Data 5. (XLSX 1604 kb)
Genes (11): AGAP5, AGAP6, AGAP9, ANKRD30A, HNRNPA1L2, NBPF3, NOMO1, NOMO3, SPTLC1, TPTE2, UPRT

Column: 41586_2014_BFnature13679_MOESM58_ESM.xlsx-FISH_specific_dups_hg19_w_gene-genes
Caption: Supplementary DataThis file contains Supplementary Data 5. (XLSX 1604 kb)
Genes (23): ABCC1, AMIGO2, CAMSAP1, CEP112, COL22A1, DLEC1, EFHC2, HEATR5B, HELZ, JADE3, MTHFD1L, NPAS3, NPEPPS, OPA1, OR4K2, PMM2, PTPRD, RBM11, RP2, STRN, TARS3, TPP2, ZNF407

Column: 41586_2014_BFnature13679_MOESM58_ESM.xlsx-FISH_aCGH-genes
Caption: Supplementary DataThis file contains Supplementary Data 5. (XLSX 1604 kb)
Genes (14): BRMS1L, CEP112, COMMD1, CXorf51A, FGF14, GAB4, HS6ST3, MAGEB6, MCHR2, OR4N5, PEX14, PROS1, RP1, UGGT2

Column: 41586_2014_BFnature13679_MOESM58_ESM.xlsx-FISH_genes_dups_Summary-genes_harbored_in_regions_analyzed_by_FISH
Caption: Supplementary DataThis file contains Supplementary Data 5. (XLSX 1604 kb)
Genes (60): ABCC1, ACSF2, AGAP5, AGAP6, AGAP9, AMIGO2, ANKRD30A, BRMS1L, CABYR, CAMSAP1, CEP112, CHAD, COL22A1, COMMD1, CXorf51A, DLEC1, DLG1, EFHC2, FGF14, GAB4, HEATR5B, HELZ, HNRNPA1L2, HS6ST3, IFT74, JADE3, LONP2, LRRC19, MAGEB6, MCHR2, MTHFD1L, NBPF3, NOMO1, NOMO2, NOMO3, NPAS3, NPEPPS, OPA1, OR4K2, OR4N5, OSBPL1A, PEX14, PMM2, PPIAL4A, PROS1, PTPRD, RBM11, RP1, RP2, RSAD1, SPTLC1, STRN, TARS3, TPP2, TPTE2, TSPOAP1, UGGT2, ULK4, UPRT, ZNF407

Column: 41586_2014_BFnature13679_MOESM58_ESM.xlsx-genus-specific_genes_from_hg19-Gene
Caption: Supplementary DataThis file contains Supplementary Data 5. (XLSX 1604 kb)
Genes (86): ADAM21, APOBEC3D, APOBEC3F, ASPA, ATP13A5, ATXN3, C12orf71, C17orf58, C1QTNF9, CCDC8, CDC27, CELA2B, CFAP144, COPS3, CPSF1, CXCR1, DDX4, DEFB130A, DEFB134, DEFB135, DEFB136, DHX58, DRG2, EDDM3B, FFAR1, FFAR3, FNDC4, GAB4, GBA1, GCKR, HCAR2, HCAR3, IARS1, IMMT, KHDC1L, KIAA0040, KLKB1, KRT6A, KRT6C, LGALS7, LGALS7B, MAGEL2, MICALL2, MKRN3, MRPL35, MUC20, NDN, NOL8, OAT, OGN, OMD, OR1D4, OR1D5, OR1E2, OR4N5, OR9G1, OR9G4, OR9G9, P2RX6, PLAAT1, PLD1, PRAMEF4, RAP1GAP2, RNASE1, RNASE6, SIRAL2, SLC39A4, SLC5A7, SLC7A4, SPATA22, SPDYE1, SPDYE2, SPDYE2B, TLR3, TMEM212, TMEM86B, TMIGD1, TNN, TPRX1, TRIP11, ULBP2, UPK3A, VPS28, ZNF682, ZNF761, ZNF799

Column: 41586_2014_BFnature13679_MOESM57_ESM.xlsx-Genes_in_breakpoints-Gene_name
Caption: Supplementary DataThis file contains Supplementary Data 4. (XLSX 175 kb)
Genes (17): BRAT1, BTF3L4, CCDC144A, CCDC146, CLIC1, EVPLL, GIGYF1, GOLGA6L10, HSPA4, MATN1, NFAT5, NPIPB5, PGM5, SCN11A, UBE2Q2, ZNF486, ZNF620

Column: 41586_2014_BFnature13679_MOESM61_ESM.xlsx-Sheet1-Unnamed_2
Caption: Supplementary DataThis file contains Supplementary Data 8. (XLSX 44 kb)
Genes (232): AAK1, ABCC8, ACTBL2, ADCY4, AGPAT1, AKAP14, AKAP17A, ALG13, AMBN, AMOTL1, ANKRD11, APOL6, ARHGAP45, ARID1B, ASAP1, ATP12A, ATP4A, ATP6V1B1, ATP7B, BICRA, BUB1B, CACNA1A, CACNB3, CADPS2, CAMTA2, CASKIN1, CATSPERT, CCDC120, CCDC154, CCT5, CD300LB, CELSR3, CEP295, CHD1, CHD5, CHRNA1, CIBAR2, CLK3, CMTM5, CNIH3, COL1A1, COQ10A, CREB3L3, CSK, DAPK3, DDN, DGKH, DGUOK, DHRS13, DLG5, DRAP1, DUSP1, EDC3, EPHA4, ERCC4, ERMP1, EXOC6, FAF2, FAM161A, FBXL4, FBXO6, FBXW11, FIBCD1, FKTN, FLNB, FNDC8, FPGS, FXR2, FYN, GAL3ST2, GDF2, GKN1, GNLY, GPT, GRIN2B, GRK3, GTF3C3, HABP4, HAMP, HHIPL1, HIPK4, HS3ST1, ICE1, IDI1, IFT74, IGDCC3, IGSF21, IL11, IL17REL, IL22RA1, IMPG1, INTS11, IQSEC3, ITFG1, ITGB2, KAT5, KCNH3, KCNIP2, KDM2B, KDM6A, KLHL36, KLK13, KRTAP16-1, LGALS4, LIAS, LIN28B, LIPC, LONP1, LRRC75B, LUZP4, LYPD3, MAP3K3, MARCKS, MBOAT2, MCCD1, MCFD2, MLLT10, MMEL1, MMRN1, MOB3B, MON1B, MORC3, MRPL19, MVD, N4BP1, NCEH1, NEFM, NEK9, NLRC5, NOTCH1, NTRK1, OPN3, OSBP2, OSBPL8, OSGEP, OSTM1, PARP12, PAX9, PAXBP1, PCCA, PCK1, PDAP1, PDPN, PDRG1, PECR, PEG3, PHETA2, PHKA2, PIEZO1, PIWIL1, PKMYT1, PLSCR3, POLR3G, PPME1, PPP1R21, PRF1, PRG3, PRKACB, PSMG1, PTGDR, PTOV1, PTPRN2, R3HDM4, RAB17, RASGEF1C, RASSF1, RBM14, RGS14, RIPOR1, RNF115, RRM2B, SAMD15, SCAF8, SCARB2, SCN5A, SCRG1, SDSL, SERPINB8, SH3GLB2, SH3PXD2A, SHCBP1L, SIM2, SIPA1L1, SIRT6, SLC25A4, SLC26A9, SLC9C2, SLIT3, SMARCA1, SNED1, SNX1, SOX18, SP2, SPRED3, SPRR3, SPRY4, SQLE, STARD3, SVOP, TBC1D17, TBX5, TDRD9, TEX264, TFAM, THAP7, THRA, TIA1, TMEM205, TMEM218, TMEM40, TMEM42, TNRC6A, TP73, TRABD, TRAPPC6B, TREML1, TRMT61A, TSPAN17, UBL4A, UCK2, USP33, UST, XXYLT1, ZC3H12A, ZNF3, ZNF414, ZNF420, ZNF442, ZNF547, ZNF579, ZNF627, ZNF708

Column: 41586_2014_BFnature13679_MOESM60_ESM.xlsx-LAVA_Gene_Intersections-LAVA_gene_intersections_including_5kbp_Flanking_region; 41586_2014_BFnature13679_MOESM60_ESM.xlsx-Genes_with_LAVA_Insertions-Unnamed_1
Caption: Supplementary DataThis file contains Supplementary Data 7. (XLSX 6602 kb)
Genes (499): AARS1, ABCA13, ABCB10, ABCC9, ACACA, ACAD10, ACAT1, ACBD3, ACSL3, ACTG2, ACYP2, ADAM10, ADAMTS17, ADAMTSL1, ADCK2, ADGRG5, AKAP14, ANAPC1, ANAPC5, ANKHD1, ANKRD26, ANKRD31, ANKRD42, ANKRD6, ANKS1A, ANXA7, ANXA9, APAF1, APOH, ARHGAP1, ARHGAP19, ARHGAP28, ARID4B, ARL2, ARMC6, ASCC1, ATF1, ATF6, ATF7, ATG2B, ATG4C, ATP23, ATP6AP2, ATP6V0A1, ATP6V1C1, AVEN, B4GALNT2, B4GALT1, BBS9, BBX, BCL2L1, BGLAP, BLTP3A, BRWD3, BTBD8, BTBD9, C2CD3, CARF, CASP3, CASP8AP2, CATSPER3, CCDC15, CCDC191, CCDC38, CCNY, CCSER2, CD101, CD2AP, CDH8, CDK13, CDKAL1, CDKL1, CDON, CDR2L, CDS2, CELF2, CEP112, CEP164, CFAP70, CHD1, CHIC1, CHKA, CHST8, CLASP2, CLEC16A, CLEC4E, CMTM6, CNNM2, CNTNAP3, COG6, COQ3, CPAP, CPEB3, CREBRF, CSMD1, CTDSPL2, CTSH, CTTNBP2NL, CYP20A1, CYTH3, DAB2, DCBLD1, DCLRE1C, DDHD1, DDX31, DENND2B, DENND2C, DEUP1, DGKI, DHRS7B, DHX57, DNA2, DNAH3, DNAJC15, DNAJC25, DNAJC9, DNASE1, DNHD1, DTD1, DTNB, DYM, DYNC1LI1, EBPL, ECPAS, EFCAB11, EFCAB5, EFHC2, EFTUD2, EIF5B, ELAPOR1, ELOB, ENTREP3, EPG5, EPHB6, ERBIN, ESCO1, ETFRF1, ETNPPL, EVI5, EXOC6B, FADS6, FAF1, FAM120B, FAM124A, FAM133B, FAM161A, FAM168A, FBRSL1, FBXL2, FBXL7, FER, FMN2, FREM3, FRMD5, FRYL, FYTTD1, GAS6, GATAD2A, GBA1, GBF1, GIGYF2, GIPC2, GLMN, GNAQ, GNL3L, GPATCH1, GRHL2, GTF2H4, GTPBP8, H2BC11, HACD2, HELLS, HEPHL1, HK2, HOOK3, HORMAD2, HPDL, HPS6, HPSE2, HTT, IDH1, IFT56, IFT80, IGF2BP2, IGF2BP3, IGSF8, IKBKB, IL17RA, IMMP2L, INO80D, INPP5D, INSL6, INSM2, INTS9, INVS, IPCEF1, IPO11, ITGA9, ITPR2, JADE3, KANK1, KCNG3, KCNK13, KCTD19, KCTD2, KDM5B, KDM6A, KDM8, KIF15, KIF27, KIFAP3, KLHL12, KLHL23, KSR2, KXD1, LARP1B, LEO1, LHFPL3, LIPC, LRBA, LZIC, MAD1L1, MAEL, MAP2K4, MAP4, MAP7D2, MAPKAPK5, MATN2, MATR3, ME1, MERTK, METTL21A, MFN2, MGA, MGAT4A, MINDY2, MMS19, MPP2, MPP7, MPRIP, MRE11, MRPS21, MSH2, MSH6, MSTO1, MTMR9, MYO9A, NAA15, NAIP, NBEAL1, NCAPG2, NCOR1, NDUFA11, NDUFB2, NEBL, NEK1, NELL2, NEMF, NFS1, NHEJ1, NINL, NLK, NMNAT2, NPR3, NSMCE1, NSUN5, NUB1, NUP214, NUP54, OCIAD1, OLA1, OLR1, OPHN1, OR10K1, OR4K17, OSBP, OSBPL10, OSBPL3, OSBPL7, P4HA2, PAPOLG, PAQR3, PARD6B, PARG, PARP8, PATJ, PC, PCSK7, PDCD6IP, PDS5A, PDS5B, PDSS1, PHC3, PHYH, PI4KA, PIGU, PILRA, PIP5K1A, PITPNC1, PLAG1, PLAT, PLEKHA5, PLEKHA7, PLOD2, POLG2, POPDC3, PPCDC, PPP1CB, PPP1CC, PPP1R9A, PPP2R2A, PPP3CC, PRELID2, PREX2, PRIM2, PRORP, PRPF3, PRPF38A, PRR23A, PSMA6, PSMD4, PSME4, PTH2R, PTPN9, PTPRZ1, RAB3C, RAB5A, RABGAP1, RAD54L, RADIL, RARS2, RBBP6, RCOR1, RELN, RFX8, RGS20, RIC3, RNF103, RNF115, RNF125, RNF185, RNF220, RNF39, ROR1, RPL26, RPN2, RRP12, RSBN1L, RUFY2, RUNDC3B, S100A13, SBDS, SCAP, SCAPER, SCFD2, SCG5, SEC24B, SESTD1, SETX, SFSWAP, SFXN1, SH3RF3, SHROOM3, SIRT1, SIRT5, SLA2, SLC16A1, SLC17A3, SLC17A4, SLC22A15, SLC44A5, SLC66A2, SLC6A5, SMC3, SNAPC3, SNTB2, SNX1, SNX4, SOAT1, SORCS3, SPATA17, SPECC1, SPOP, SPP2, SPPL2A, SPTLC2, SSBP2, SSBP3, SSH2, STAU2, STK32B, STT3A, STXBP5L, SUMO3, SWAP70, SYT7, SYTL1, TAFA1, TAOK1, TASP1, TATDN1, TBC1D12, TBC1D30, TBL2, TBX19, TCEA1, TCERG1L, TCF12, TCF15, TDRD5, TEC, TEKT3, TEX2, THAP8, THOC2, TMEM131, TMEM132B, TMEM132D, TMEM222, TMEM53, TMEM87A, TMPRSS11F, TNPO3, TP63, TPD52, TPRN, TRAF5, TRAP1, TRIM21, TRIM26, TRIM58, TRIM71, TRPM3, TRPV6, TTC27, TULP4, TUT4, TXLNG, UBASH3B, UBN1, UBR3, UBR4, UBXN4, UGGT1, ULBP1, ULK2, ULK4, UPF1, UPRT, UQCC1, USP28, USP54, UVRAG, VAV3, VDAC1, VMAC, VPS13A, VPS45, VTCN1, WDR25, WDR37, WDR47, WDR82, WFDC10A, WFDC10B, WFDC9, WNT2B, WNT8A, WWP2, XPO4, YEATS2, YLPM1, ZAP70, ZBTB3, ZC3H13, ZFYVE9, ZMAT4, ZMYM6, ZNF133, ZNF160, ZNF177, ZNF180, ZNF254, ZNF267, ZNF346, ZNF408, ZNF510, ZNF554, ZNF587, ZNF589, ZNF599, ZNF638, ZNF674, ZNF680, ZNF681, ZNF799, ZNF92, ZNRF1, ZSCAN25

Column: 41586_2014_BFnature13679_MOESM60_ESM.xlsx-Genes_with_LAVA_Insertions-List_of_gene_symbols_or_Ensembl_IDs_for_genes_with_LAVA_intersections
Caption: Supplementary DataThis file contains Supplementary Data 7. (XLSX 6602 kb)
Genes (404): ABCA13, ABCB10, ABCC9, ACACA, ACAD10, ACAT1, ACBD3, ACSL3, ACTG2, ACYP2, ADAM10, ADAMTSL1, ADCK2, ADGRG5, ANAPC1, ANAPC5, ANKHD1, ANKRD26, ANKRD31, ANKRD42, ANKRD6, ANKS1A, ANXA7, APAF1, ARHGAP28, ARID4B, ARMC6, ASCC1, ATF1, ATF6, ATF7, ATG2B, ATP23, ATP6V0A1, ATP6V1C1, AVEN, B4GALNT2, B4GALT1, BBS9, BBX, BGLAP, BLTP3A, BRWD3, BTBD8, BTBD9, C2CD3, CARF, CASP8AP2, CATSPER3, CCDC15, CCDC191, CCDC38, CCNY, CCSER2, CD2AP, CDH8, CDK13, CDKAL1, CDKL1, CDS2, CELF2, CEP112, CEP164, CFAP70, CHIC1, CHKA, CHST8, CLASP2, CLEC16A, CMTM6, CNNM2, CNTNAP3, COG6, COQ3, CPEB3, CREBRF, CSMD1, CTDSPL2, CTSH, CYP20A1, CYTH3, DAB2, DCBLD1, DCLRE1C, DDHD1, DENND2B, DENND2C, DEUP1, DGKI, DHRS7B, DHX57, DNAH3, DNAJC15, DNAJC25, DNHD1, DTD1, DTNB, DYM, DYNC1LI1, EBPL, ECPAS, EFCAB11, EFCAB5, EFHC2, EFTUD2, EIF5B, ELAPOR1, EPG5, ESCO1, ETFRF1, EVI5, EXOC6B, FAF1, FAM120B, FAM124A, FAM133B, FAM161A, FAM168A, FBXL2, FBXL7, FER, FMN2, FREM3, FRMD5, FRYL, FYTTD1, GAS6, GATAD2A, GBA1, GBF1, GIGYF2, GIPC2, GLMN, GNAQ, GPATCH1, GRHL2, HACD2, HELLS, HEPHL1, HK2, HOOK3, HORMAD2, HPSE2, HTT, IDH1, IFT56, IFT80, IGF2BP2, IGF2BP3, IGSF8, IKBKB, IL17RA, IMMP2L, INO80D, INPP5D, INSL6, INSM2, INTS9, INVS, IPCEF1, IPO11, ITGA9, ITPR2, KANK1, KCNG3, KCNK13, KCTD2, KDM5B, KDM6A, KDM8, KIF27, KIFAP3, KLHL12, KLHL23, KSR2, LARP1B, LHFPL3, LIPC, LRBA, LZIC, MAD1L1, MAP2K4, MAP4, MAP7D2, MAPKAPK5, MATN2, MATR3, ME1, MERTK, MFN2, MGA, MGAT4A, MINDY2, MMS19, MPP7, MPRIP, MRE11, MSH2, MSH6, MTMR9, MYO9A, NAA15, NAIP, NBEAL1, NCAPG2, NCOR1, NEBL, NEK1, NELL2, NEMF, NHEJ1, NINL, NLK, NMNAT2, NPR3, NSUN5, NUB1, NUP214, NUP54, OLA1, OLR1, OPHN1, OSBPL10, OSBPL3, P4HA2, PAPOLG, PAQR3, PARG, PARP8, PATJ, PC, PCSK7, PDCD6IP, PDS5A, PDS5B, PDSS1, PHC3, PHYH, PI4KA, PIGU, PILRA, PIP5K1A, PITPNC1, PLAT, PLEKHA5, PLEKHA7, PLOD2, POLG2, POPDC3, PPCDC, PPP1CB, PPP1CC, PPP1R9A, PPP2R2A, PPP3CC, PREX2, PRIM2, PRORP, PRPF3, PTH2R, PTPN9, PTPRZ1, RAB3C, RAB5A, RABGAP1, RAD54L, RADIL, RARS2, RCOR1, RELN, RFX8, RIC3, RNF103, RNF115, RNF125, RNF185, RNF39, ROR1, RPN2, RRP12, RSBN1L, RUFY2, RUNDC3B, SCAP, SCAPER, SCFD2, SCG5, SEC24B, SESTD1, SETX, SFSWAP, SFXN1, SH3RF3, SHROOM3, SIRT1, SIRT5, SLA2, SLC16A1, SLC17A4, SLC22A15, SLC44A5, SLC6A5, SMC3, SNAPC3, SNTB2, SNX1, SNX4, SOAT1, SORCS3, SPATA17, SPECC1, SPOP, SPP2, SPPL2A, SPTLC2, SSBP2, SSBP3, SSH2, STAU2, STK32B, STT3A, STXBP5L, SUMO3, SYT7, TAFA1, TAOK1, TASP1, TATDN1, TBC1D12, TBC1D30, TBX19, TCERG1L, TCF12, TDRD5, TEC, TEX2, THAP8, THOC2, TMEM131, TMEM132B, TMEM132D, TMEM53, TMEM87A, TMPRSS11F, TNPO3, TPD52, TPRN, TRAF5, TRAP1, TRIM58, TRIM71, TRPM3, TRPV6, TTC27, TULP4, TXLNG, UBASH3B, UBN1, UBR3, UBR4, UGGT1, ULK2, ULK4, UPF1, UQCC1, USP28, USP54, UVRAG, VAV3, VDAC1, VMAC, VPS13A, VPS45, VTCN1, WDR25, WDR37, WDR47, WDR82, WNT2B, WNT8A, WWP2, XPO4, YEATS2, YLPM1, ZAP70, ZC3H13, ZFYVE9, ZMAT4, ZMYM6, ZNF160, ZNF180, ZNF254, ZNF267, ZNF346, ZNF408, ZNF510, ZNF587, ZNF589, ZNF638, ZNF674, ZNF680, ZNF92, ZNRF1, ZSCAN25

Column: 41586_2014_BFnature13679_MOESM60_ESM.xlsx-Site-specific_PCR-Gene; 41586_2014_BFnature13679_MOESM60_ESM.xlsx-Isoform_analysis-Unnamed_0
Caption: Supplementary DataThis file contains Supplementary Data 7. (XLSX 6602 kb)
Genes (23): BBS9, BUB1B, C2CD3, CEP164, CLASP2, DNAH3, DNHD1, DYNC1LI1, EVI5, HOOK3, INVS, KIF27, KIFAP3, MAD1L1, MAP4, MFN2, NINL, RABGAP1, SHROOM3, SMC3, SNTB2, STAU2, TRAF5
